Source: Rummagene, which extracts columns of genes from supplementary tables. Genes are given as human symbols even where the study used another organism, and not in the table's order.

Genes (12): COL4A1 EYA1 GATA3 HNF1B LMX1B NFIA NSD1 PAX2 ROBO2 SALL1 SETD5 TNXB
Column: 41746_2026_2901_MOESM1_ESM.pdf-37-Gene_CNV

Genes (7): COL4A1 EYA1 HNF1B HPSE2 NFIX NSD1 PAX2
Column: 41746_2026_2901_MOESM1_ESM.pdf-39-del_17_q12q12

Paper: PMC13642334
